Paper: PMC9618568 (part 19 of 47)
Source: Rummagene, which extracts columns of genes from supplementary tables. Genes are given as human symbols even where the study used another organism, and not in the table's order.

Column: 41467_2022_34255_MOESM7_ESM.xlsx-CNT_PC-gene
Caption: based on unsupervised clustering and gene activities of lineage markers (Fig. 2b–d, Supplementary Data **4**)  Supplementary Data 4
Genes (1071): PEMT, RAB11FIP3, LLGL2, BAK1, SH3TC1, ODAD3, RACK1, PRMT2IP, RNPEPL1, ZMIZ1, ACTG1, DOCK1, HOXD1, ATP8B1, TRAPPC9, NFATC4, PGAP3, FAM110B, FOSL2, SLC16A13, ABHD14A-ACY1, MEF2D, RHOBTB3, PCID2, PROM2, GPR146, SLC16A5, RBM47, ZNRF1, NR4A1, NHERF1, GNAI2, CKMT2, SLFN5, MAFF, TNS3, FTH1, LRRC75B, GNG7, SERTAD4, C11orf91, DPF3, GNAS, BHLHE41, HOXC10, AQP11, NADK, SEMA3B, ARHGEF38, VDR, RNF24, COL4A3, NT5DC3, GALNT3, HOXB3, HOXB8, KCTD12, RECQL5, TMEM213, RAB13, IP6K3, CABLES1, OPTC, G0S2, CD24, MYO1C, NR4A2, CLSTN1, LMTK3, RAB35, GLYATL1, STARD8, KRT19, GDF7, SLC1A1, PLEKHA2, FLII, ZNF462, CDK18, NISCH, SNX10, TBCD, HOXD10, FNIP2, OBSCN, PIEZO1, GPT2, RAD9A, ZDHHC1, FMOD, CLIC4, SCAMP4, TBX2, TXN2, ANKRD11, TMC8, S100A6, KCNJ6, ORMDL3, LDLR, DUS3L, C3orf52, HIVEP3, POLE3, STK24, HS1BP3, LSS, SLC16A9, WDR72, PHF2, CYB561, GPRIN2, POFUT4, VASP, ZC3H12A, PARD6B, PHLDA2, GPD1, TRAK1, KHK, FAM167A, CSRNP1, TTBK1, BCAR3, DHRSX, RIN2, SEMA4B, NFKBIA, PTPRJ, IRF6, BCL9, TRIM29, RMI2, SQSTM1, H4C16, GLIS1, SPECC1, GCGR, DNAJB2, ST3GAL1, PLEKHB2, CUEDC1, TMEM95, EPCAM, AIF1L, TSPAN15, HS3ST3B1, NEURL3, SHISA3, LNX1, CAPN1, C1orf167, SREBF1, CDKAL1, NFX1, MRAS, DKKL1, KLF7, TWF2, NUP93, RASAL1, PLEKHA7, ETV1, SLC9A3, TWSG1, TINAGL1, MT1E, CD164, ANKRD33B, MAN1C1, EPHA7, DUSP8, GPC1, ZNF808, LPAR5, EMX2, IMPDH1, SLC25A25, SPIDR, TMEM184A, IQCH, CTSB, SPTB, AMPD3, ZNF70, LCN12, PRKAG2, SCIN, PDE4A, ELF3, METTL25B, PLCD1, C2orf42, IL17RD, ADAP1, H3-3B, CLEC11A, SYT13, CAMKK1, ME3, SCRN2, ITPR3, SAMD1, CELSR3, ZNF93, ARHGEF10L, METRNL, CSRP1, ATP6V1B1, EPAS1, SLC22A5, MUC1, PHF13, AGO2, DNAH9, TMEM135, CHD9, ADRA1B, SLC38A1, ITPKB, POU3F3, BCL10, TAGLN2, CRTC1, PGPEP1, PLAUR, KCNC4, CLDN3, NAT9, CAMK2N1, GRHL2, QTGAL, NR3C1, P2RY6, EEIG1, HOXD9, UGT1A7, MICAL3, TET3, ATP1B3, BNIP3L, TP53INP2, RUSC2, ZC3H3, PRKG1, AQP5, MAP7D1, ALDH4A1, CXCR5, SPTBN2, CDK10, ID3, CTDNEP1, CASP7, GCNT4, SH3BP4, CCDC12, FLNA, ARID5B, XKR8, TEX13C, EPOR, OCLN, IQSEC3, CLCNKB, TJP2, RNLS, SREBF2, H2BC5, BRF1, SLC1A5, CD63, AMBP, RHBG, CDC42BPB, RUSF1, DST, RAB20, KCNQ1, NR2F1, CD82, DIDO1, ANKRD46, HK1, MAL2, AQP2, OSBPL10, WDR45B, RASAL3, RASD1, PTP4A2, KLF13, KDM2B, DUSP14, SEPTIN9, CLU, BAIAP2L1, NAA25, NUDT18, PTH1R, PER1, SPACA6, PITPNM2, CAMTA1, HOXD8, SUSD3, FAM20C, PDP2, UGT8, MACC1, AKT2, SLC41A3, PLA2G6, MIOX, CPA5, TENT5B, GGT1, NECTIN4, HEY2, PLEKHA6, TMT1A, KCNK5, LRATD1, NSD1, ADM, RAB11FIP5, GOLGA1, PPP1R27, CAPS, ZNF516, RPAIN, MRTFA, TMEM51, MSI2, SLC6A6, CYP51A1, RBKS, GNB5, ARHGEF17, ZNF667, TEX44, EIPR1, NHLRC4, MNT, FXYD4, EEFSEC, MAP2K3, DOK4, PPP4R1, RAP1GAP, SPNS3, MROH1, KAZN, ERICH1, LGALS1, STK32C, TEAD3, EFNA5, RAD51B, HES4, GPT, MYADM, CMBL, CAPN2, EPHA2, BAIAP2, TAF11, RAB34, GIPC1, GMDS, VPS18, ITGB6, ARL3, ARPC1B, TTC38, TMEM115, LIPT1, AGPAT2, SOCS3, PCDH1, ATXN7L1, SLC34A1, TLN2, PEPD, PFKP, IL17RB, FLOT1, MT1X, NCOR2, DLGAP1, SNX9, FOXH1, ERGIC1, VAV2, TRPM3, CNOT12, ESRP1, UBXN10, HES1, JMJD1C, ABCB9, NSUN4, ADGRG1, HIC1, MYH9, ITPR1, PCK2, RAB40C, SMARCD3, PYGB, PRSS8, SAMD11, MGLL, COQ7, CDC40, MED9, SLC37A4, TACSTD2, KLHL14, RAB11FIP1, UNC5CL, PROCA1, UPK2, ANPEP, POLN, SOX13, HDAC4, ARL4D, TRABD, PCDH7, RCOR2, ERLN, NFKB2, GRINA, STRADA, B4GALNT3, SAPCD2, BIN1, PRSS22, LIF, THRA, PSMG4, PLSCR2, BCL2, PRDX2, CHAF1B, SEMA4C, GSE1, TMEM238L, EPHB2, MED24, ENTPD2, ABCC6, ARHGEF10, POU6F1, EGFLAM, ARG2, ETNK2, C15orf61, SYNGAP1, LRRC8B, NUP214, OSBPL1A, SOX12, FHDC1, PLB1, PDLIM4, UCP2, CSRP2, SLC7A1, CHIT1, AUTS2, ASPNAT, DACH1, PIM3, ZNF584, DHRS3, EDN2, PTK6, SACK1B, CGNL1, NANOS3, EIF4G1, ATP2B4, NFKBIE, IRF2BP1, SRGAP1, SPIRE1, MAPKAPK2, PPARG, OSBPL6, ST3GAL4, CCN4, GADD45B, CDC42BPG, SLC12A7, USP11, SFMBT2, ID1, ACOT2, S100A2, MYO18A, PLK2, PCK1, RIPOR1, CLMN, SCNN1G, SLC2A9, SIX4, SESN2, DMGDH, IFI30, CRTC3, STX10, HSPA12A, ZNF98, COPZ2, SOX4, HNF1A, NCS1, PLA2G15, LRP5, PEDS1, NDRG1, ITPK1, IL40, PRDM11, RDH10, SCARB1, SEMA6A, IRS2, SAMD8, PEX14, PSMG3, C2CD3, RRAD, TERF2, BHLHE40, TNS1, WFDC2, MAL, TOP6BL, VAC14, MYOF, NHSL3, IRS1, GLI4, PAQR5, RBX1, RUNX1, KRT17, WNK1, NAV2, NR4A3, TPD52L1, GGA1, BACE2, PLEKHO2, HSP90AB1, MAST4, GPRC5A, ALDH3B1, PAPPA, PRR36, ST14, NECTIN3, SDC2, MYCBPAP, ZSWIM4, GALNT14, HLF, DNAAF3, RARG, DNMT3A, ZSCAN18, GOLGA2, ZNRF2, PAPLN, RALGDS, PDZK1IP1, EFEMP2, SERINC2, WBP1L, SRSF1, NFIC, BSG, HMOX2, AK4, PRSS36, BCAR1, TANGO2, CASZ1, AQP3, LMNA, SGPP1, S100A11, ANXA11, CSF1, ZNF165, TMEM120A, C4orf36, SPTBN1, RBPMS, SLC29A1, MPPED2, DGKE, DTX4, ARHGAP29, ZFPM1, TMEM127, PTMA, ANK3, MTCL2, LETM2, PAK1, TRAF3IP2, EXPH5, LRP8, SSBP4, PPARGC1B, GDF15, GRHPR, SLC22A11, CTSH, MAFK, REL, BNIP1, GSN, SYT7, BOP1, CCDC85C, EHD4, ZNF76, MBD6, TC2N, EPB41L4B, EIF6, SLC7A6, SPINT1, FBXL22, KCNIP2, FOS, CDC42EP4, TANC1, CTSD, HOXD3, MCF2L, WDR18, MOAP1, CDC42EP1, TRIM46, AASS, BUB1B-PAK6, TRIM39, KIAA2013, USP36, MBOAT2, TRIM2, HOXD11, FGFR4, INTS1, NOL4L, MYCL, C2CD4D, TGFA, FRMD3, RASL11A, PPIL6, SLC25A51, DEDD2, NTN3, SLC25A4, KLF15, PTGES2, ZC3HC1, ERO1A, BTBD9, UPP2, ILF3, CHD3, RNF223, SLC9A2, PLLP, DAZAP1, LRRFIP1, CDC50B, RHOV, BCAT2, EMP3, PKM, PPP2R1B, PISD, FURIN, CHLSN, SLC16A7, WSB2, TBC1D10A, TNFRSF14, MSRB1, PLPP5, NOTCH3, EPHX1, ATF3, AFAP1L2, ACADVL, SNX5, KCNIP3, GPRC5C, C10orf95, TRIOBP, FMNL1, NIPAL1, SHROOM3, ULBP3, OTUB1, PGAP6, TRAM2, TBC1D24, PLCG2, TCF7L1, MBP, DDIT4, HIPK2, IRX5, NCR3LG1, TBC1D9, PIGU, MYRF, IQSEC1, KCNJ1, IQCK, FARP1, FGFR3, FOXC1, GPRC5B, IER2, TJP3, PFKL, CD55, ZNF697, PAX8, CSDC2, PRR15L, TFEB, ATP11A, HDAC7, PRPF38B, GTF2IRD1, AKT3, ESPN, TPST1, SSH1, ARHGAP27, KCNC3, EHMT1, DOT1L, RHOG, TMPRSS2, GPER1, CDH1, GALE, TNFRSF12A, ZNF503, FRMD8, RETREG1, ABTB2, TSR1, SH2D3A, TTYH3, MT1G, MYO1F, SKI, PRR15, KLC1, MYLK, PPL, DOK7, TUBA1C, MLLT1, RARA, B3GNT8, CDC42EP2, ARHGAP45, CHMP2B, NEBL, NBEAL2, FUT6, EPS8L2, FXYD6-FXYD2, XPR1, TNFRSF19, ERCC1, TOR4A, CIRBP, HM13, FOXP2, CLDN4, BACH2, PCSK5, UGT2B7, GSR, H4C2, SFXN5, CRYL1, ACTB, DDR1, AP5B1, RELB, CTC1, SLC26A6, BANP, CD9, PBX1, RABIF, HMGA1, AHCY, FKBP5, ATP6V0D1, FAM167B, DUSP1, NXNL2, ZBTB16, CA11, CDH16, FAIM2, NOTCH1, WSB1, ESRRG, ZNF710, ZFP36L1, RAPH1, AHNAK, HOOK2, PPARGC1A, SOCS2, MIEF2, DMPK, IL6R, CXXC5, ARID3A, SLC45A3, ICA1, HS6ST1, ALDH1A2, PLA2G4F, IGFBP3, H1-10, COA8, XIRP1, MECOM, APOE, LGALS3, KRT80, MT2A, MARCHF10, HRAS, BAHCC1, PDE10A, H1-2, SLC25A29, TSKU, ABCA1, SMPDL3A, ATN1, TOX3, SPMIP3, C1orf116, SATB2, SARDH, NOS1AP, KCTD8, CORO7-PAM16, ERBB2, PTPRF, MSL1, TACC1, LIMCH1, NT5DC2, KCNK1, SMAD3, MYO10, NELFA, FBXL16, GATA3, SIGIRR, SLC22A23, ARHGEF19, H4C8, RHOD, REPIN1, SLC45A4, FADS2, RASGRP1, HUNK, PWWP2B, PUF60, TACC2, DAB2, DAB2IP, PSMA6, USP2, ANKRD9, TLE5, SHH, GRID2IP, RAI1, SLC16A12, POGLUT3, ZEB2, A4GALT, GUCD1, RASSF4, CYP8B1, POLR1A, ANXA2, KCNK17, ERRFI1, SCNN1A, EFCAB14, LTBP4, HSPG2, CD37, SUSD1, LEP, LMX1B, RBP5, PFKFB3, DBN1, SLC2A1, FBXL19, GPR37L1, EMILIN1, CACHD1, LAD1, CDH2, CXADR, SLC29A2, GCAT, ENTPD8, GRAMD1A, SLC67A1, BTG3, DENND2D, ABCA2, MACROD1, RASEF, PRDM16, PRR35, NIBAN2, SDC1, IER3, IGF1R, FSTL4, PDE12, PGM1, TIMP3, DSEL, CATIP, SOD3, SEMA4D, GPRIN3, BICDL1, MYO1B, BARX2, IQCC, SIM1, CCDC88C, KIF26B, CA5A, MYO7A, SEMA3F, SLC5A10, JUND, NIPA1, EPB41L1, ECE1, POU5F1, ACSF2, NUAK2, GATA2, NRG1, CXCL14, FHOD3, JUP, SH3GLB2, KRT8, NR0B2, LHX1, TK2, FAM81A, PABPC4, TMEM37, RAN, TPCN1, DEFB1, KBTBD11, SLC47A2, BCL2L1, PPDPF, TUBA4B, FGD2, EGR1, BTG2, TRERF1, LBH, SELENBP1, ZBTB4, PITPNM1, NRCAM, DTNB, BLVRB, PCGF5, IDH2, PLEKHG3, C9orf50, ITGA3, BBC3, TFAP2A, ADAMTS15, PLEKHG6, TGFBR3, AKAP13, NOLC1, IGFBP4, CAMSAP1, PDE5A, HOXA10, NFATC1, BCL7A, TMEM120B, GAB2, UCK2, ALS2CL, AHDC1, RXRA, TMEM52B, LITAF, RAP1GAP2, SQLE, CHFR, GSPT1, NECAB3, EMX1, HSPB7, BCR, ZYX, SOCS1, CMIP, UTRN, DCPS, PLXNA2, ERBB4, SZT2, COL1A1, FAM149A, HMGN2, HPN, LAMB1, LOXL1, KSR1, ANKRD2, LRP2, CRIP2, SYT8, PNRC1, SLC19A1, AGPAT3, SGPP2, SPX, SLC47A1, SPC24

Column: 41467_2022_34255_MOESM7_ESM.xlsx-IC-gene
Caption: based on unsupervised clustering and gene activities of lineage markers (Fig. 2b–d, Supplementary Data **4**)  Supplementary Data 4
Genes (981): ALCAM, GADD45G, PKIB, WFDC2, C2CD4D, MFSD12, SCRN1, HOXB3, KDM7A, SAP30BP, MAP3K8, BCL2, ADAMTS1, ANKRD46, MARCKS, SLC4A9, RHOBTB3, NR4A1, PMAIP1, ACOT2, MSRB1, SIM1, CASZ1, SLC19A1, SLC22A23, NPR3, NR1D2, SH3BP4, C1orf167, CLDN4, DSP, DLL4, FHOD3, DNM2, ATP8B1, PLEKHM2, ZNRF2, GPD1, FOXQ1, AHCY, MEGF9, FBXO32, ATP11B, TRIM27, RAP1GAP, SLCO4A1, PARP10, BNIP3L, TUBA4B, TPST1, ITGA6, PRSS8, TFEB, NPNT, MYO1C, DENND5A, FAM168B, NCR3LG1, RAI1, FAM20C, CLIP1, NR4A3, LRRC75B, QSOX1, ESRP1, MYO7A, CDC42EP1, TTLL9, FSTL4, RAP1GAP2, SLC5A10, ADRA1B, CPA5, GLG1, LIMS1, TCFL5, SOAT1, SLC16A12, MKLN1, STK40, FRAS1, NCS1, LIPA, EEIG1, ZFYVE16, MINDY1, NHSL3, TSC22D1, ACSF2, EFCAB13, ITGAE, SLC4A4, GNAS, VDAC1, UQCRHL, ABHD4, MARCHF10, PTPN3, OVOL1, SPTBN1, SLC44A3, CHIT1, PSMG4, KIAA1614, BCL9, TSPAN5, ZEB2, FMNL3, GPR146, DPY19L2, GRHPR, BARX2, KCNJ16, GRAMD4, PPL, ZFAT, ARHGAP26, MAD1L1, KCNQ1, GPSM1, OGDH, DLGAP1, GGT1, INSIG2, MYO18A, IQSEC3, SLC16A5, EPHA4, TRIB1, PHB1, SNX18, SNX9, CPNE8, RUNDC3B, UCP2, MACF1, SLC29A2, LMX1B, SH2D6, TMPRSS2, CTTNBP2, RUSF1, GUCD1, GCNT4, GZMM, EGFR, PRR36, FHDC1, ADRB2, UAP1, PIM1, SH2D3A, TMEM120A, C4orf51, SUSD1, WBP1L, ZNF775, DSC2, ZMYND11, ITGB3, ABCC6, CGNL1, SETMAR, GNPNAT1, ZMIZ1, ARG2, VEZF1, FGFR4, RAB17, PCBP3, TENT5A, BCAR3, TSKU, ATP6V1F, TOM1, ASXL3, PBX3, SLC38A1, CRTAP, RGS3, MLLT6, LTBP4, PSD3, GABARAPL1, CAMK2N1, KRT8, JAG1, ARHGEF28, STAC2, MNMIP1, SPAG4, CYS1, C2CD3, CLN8, TNNI1, POU2AF3, SF3B2, ADAMTS9, SIPA1L2, TEX13C, CD34, PNMT, BACH2, CDC50B, MRTFA, GCNT2, MNT, PGAP3, MBP, CYP8B1, DNAJC11, NHLRC4, COBLL1, NR2F1, PRDM16, LIMCH1, CORO7, SPATA13, EFCAB14, FGF9, PCDH1, DUSP8, PYGB, ZNF697, ARHGAP8, RAB35, MAP4K3, PRKN, MACROD2, NEDD4L, PLEKHA7, VWA7, CLEC11A, PACSIN3, HS1BP3, CIT, SCAMP1, PANX1, ZC3HC1, PEPD, ATP6V1B1, EIF1, DUSP4, ADAMTS15, SEMA3C, SLC16A10, FOSL2, ATP9A, COG8, IQCJ-SCHIP1, BBC3, PALM3, SIGIRR, PXN, ID3, NUDT18, FNBP1L, GATA2, IL17RD, STIM1, BSND, IRS1, PLK2, RBM47, DENND2D, SLC75A1, FBXL19, AGAP3, TJP2, RHOG, ERGIC1, SEMA3F, NFIC, ARHGAP45, MAFA, CYB5R3, ITPRIP, DAP, ACSL1, AMDHD2, BOK, UBQLN1, KLHL26, FAM110B, MBOAT2, PUF60, PARVA, SLC45A4, GPT, UGT2B7, GPRC5A, IGFBP4, BIN1, RAB11FIP4, GSE1, PKP2, GPRC5C, CDC42BPA, KCNK5, PLCG2, SMIM24, ABCA1, ST14, ARAP1, SMC5, HERC1, SPIRE1, FMNL2, TMEM37, MT1G, AMFR, LNX1, PPARA, RBX1, FOXC1, CNBD2, ORAI1, SREBF2, SH3GLB2, SGMS2, SLC1A5, ASS1, VIPR2, TRA2A, IKZF3, OCLN, HNF1B, TNS1, TPCN1, MRPS18A, CHST3, TTYH3, OTUD7B, NCOR2, MT1X, ACVR1, P2RY6, TCOF1, BTG3, ESAM, SLC16A9, H4C2, PTPRF, FAT1, MYO10, PSME4, PDE10A, PPARGC1A, FURIN, EFNA5, IL6R, TRIB2, CA2, FBXL17, CD59, BTBD2, TRIL, UBE2QL1, HSPB7, CXCL14, LRRFIP1, DZIP1L, RELA, NRP1, TLE1, UBE2C, AGBL4, CHD9, RAPGEF1, VWF, RAB11FIP3, PAXIP1, GULP1, HOXB8, SMAD1, GCGR, CDC42BPG, TMX4, KLF13, SH2D4A, EPHA7, SEMA4A, CDK6, TNS2, MAB21L3, MYH9, TINAGL1, SGK1, SLC29A1, ACTB, SLC22A5, EPS8, CD164, RHOU, ALS2CL, CAPN2, PKHD1, COL6A1, AGAP1, ASB4, MUC1, KAT2B, ULK1, FGFR3, PLEKHA6, SEC23IP, PALM2AKAP2, PGPEP1, ODAD3, CHST2, LDHA, NRG1, GALNT7, HECTD2, MRPS23, TSC22D3, RHEB, KCTD12, RHOQ, CRY2, MIOX, NR0B2, NOTCH1, TIGD3, EMX1, CAPN1, DNMBP, SEPTIN11, NNMT, L3MBTL4, TGFBR2, LONRF2, AFF1, TRAF3IP3, CRYAA, CUEDC1, SMARCD3, CSRP2, LRP2, PHLDB1, IP6K3, KCNK17, CD55, AK4, RASSF4, RBPMS, ATF3, PRDM4, SMTNL2, HOXD1, PRKAG2, CD37, ACTR3C, ACTN4, GPR37L1, SLC1A1, TOX3, CLEC16A, BAHCC1, TBC1D12, WDR18, PPP1R9B, ATP2C1, CRYBG3, ANKRD33B, ADM, BCOR, NEURL1, BAIAP2, FAT4, WDR91, RND3, THBS1, RIPOR3, SLC45A3, SPTAN1, COPRS, UNC5CL, KIFC3, CCN4, PHC2, S100A11, CRIP2, PPARG, SLC12A7, HOXA3, SLC47A1, UCKL1, TFCP2L1, HEXIM2, CAB39, SACK1B, DEFB1, GSN, PNRC1, ZNF165, FAM221B, DOCK5, SPINT1, AMPD3, PCSK5, LGALS3, PRR15L, SLC43A2, CSDC2, GNG12, PDK1, TTBK1, TBX2, TMCC2, CRTC1, HLF, SNED1, CDC42BPB, TBC1D1, ECPAS, CTSD, DAB2, NTN1, HMOX2, RALGPS2, IRX5, MET, SEMA5A, ALDH3B1, LDLR, CTDSPL, LLGL2, PROCA1, STAT6, ST3GAL4, TNS3, RDH10, POU2AF1, GALNT14, NNT, CAPG, NPC1, MOB1B, RARG, FZD7, SIX4, TRABD2B, IFNAR1, AFMID, SHH, SAPCD2, RCAN2, PLLP, CKMT2, SOCS1, DHRS3, MT1E, EVA1A, STARD8, CDC42EP4, INAVA, BACE2, KCNIP3, CSF1, PTH1R, SLC37A4, GAL3ST1, TMEM127, NCOA7, SPX, PDCL3, ASB6, PARN, HDAC7, VPS37B, DUS3L, DTX4, MAL2, ECE1, B3GNT5, ERLN, S100A2, OGDHL, CA12, RIPOR1, ST6GAL1, PPARGC1B, LITAF, TACC2, AAK1, BMF, AMBP, EPHB4, FUT6, ARHGEF19, SH3RF1, CD9, STUM, ZNF236, EML2, SHMT1, RBP5, PLEKHG6, ARHGEF10, BICDL1, ZFP36L2, PTMA, INPP5J, FOXO1, TBL1X, SREBF1, FBXO27, TCP11L2, SH2B3, LMO7, KHK, JUN, NDRG1, EIPR1, NFKBIA, BCL2L1, NIPAL1, SSH3, SCRN2, GRB10, MTCL1, TFAP2A, PAPLN, TTC7B, PAQR5, TNK2, SNAP47, FAM131C, CTBP2, GDF7, CDH2, ANPEP, DCBLD1, ELOVL6, BICC1, JMY, SINHCAF, FYB2, PWWP2B, ELF3, RHBG, WDSUB1, TK2, TMCO4, TGFBR3, SERPINB1, DLL1, AQP6, USP2, SH3TC1, PTK2B, SNTB1, HEATR5A, JUP, SCNN1A, RUSC2, GSPT1, ATP11A, CLCNKB, ST3GAL1, ZNRF3, FAN1, POGLUT3, RAPH1, TMEM177, ELMO3, FARP1, NRSN2, SLC41A3, CDK18, ICA1, BCAM, RAB11A, DNAJB12, FNIP2, CRYAB, TMEM72, ZSCAN2, CDH1, KRT7, MTUS1, FREM2, SLC1A3, RAD23B, PSEN2, ABCG1, CHAF1B, KCNJ3, MICAL3, DKKL1, NR4A2, RPL3, TBC1D9, PRKAA2, EPAS1, DEAF1, DDR1, SLC9A3, AVPR1A, SLC2A1, SLC22A11, KBTBD11, HECA, TMEM213, ESPN, ETNK2, CCN1, GPRC5B, CTSH, FOS, SOX13, ITSN2, PLA2G15, RECQL5, NAV2, HK1, H2BC3, TP53INP2, RNF216, CITED4, GRB7, DOCK1, PHF10, PRRC2B, TRAPPC9, NEDD9, KCTD20, FASN, ZBTB10, TRHDE, SLC66A3, GPRIN2, LRIG2, ZBED3, TRIM7, ERRFI1, KIT, SLC38A11, NTN3, FOXP1, ERBB4, NXNL2, TNIP1, KCTD1, PRKCD, SCIN, CAMTA1, OLIG1, DMGDH, HOXD10, SLC7A8, ABLIM1, C5orf47, GRHL2, GPRIN3, CXADR, LAMA5, PAFAH1B2, BCL7A, MKNK2, HIPK2, AKAP13, FAM222A, ANKRD44, CCSER1, WDR72, KL, RMI2, PITPNC1, ALDH4A1, GNA11, MAFB, NIBAN2, NEBL, MAN1C1, RFK, TMEM243, DCPS, MECOM, GLDC, EHD4, SPECC1, MTCL2, MYOF, ZNF503, SDE2, FGD2, PBX1, DAB2IP, EPB41L4B, NADK, PLA2G4F, BHLHE40, IRF6, MYO19, TMEM101, PMEPA1, PPFIBP2, GLYATL1, KCNC4, SARDH, EIF6, FRMD4A, ZDHHC23, PROSER2, PKM, VDR, CARS1, HEY2, MAL, TPM1, REV3L, SPIDR, UGT8, PPP1CB, RANBP3L, SYNGR3, HMGA1, SGPP2, HOXC6, PIEZO1, VEGFA, TCF7L1, UST, TBL1XR1, DSG2, FRAT1, RNF150, ANXA4, PLA2G12A, TBC1D4, ESRRG, JDP2, NR2F2, IQGAP2, TBC1D16, SLC8B1, SLC25A39, ARHGAP18, EPOR, MAML2, DCLK2, GMDS, PFN2, FGFR2, CCDC12, SHROOM3, PDZK1IP1, ABCC4, ATP6V0B, EMILIN1, HIPK1, ZNF706, EPHB3, NUP93, MAGI3, RAP1A, GMPR, RAD17, AHDC1, SYNE2, MGAT1, ZNF652, SMUG1, HSP90AA1, SACK1F, LSR, AHNAK2, MAFF, CACNB3, CORO7-PAM16, GPER1, FBXL22, B3GNT8, HOXD3, PCK2, PAX8, NAGS, FAM110C, CELF5, SCARB1, A4GALT, DUSP10, EPCAM, ANKRD2, ATP6V1G1, MRPS5, EPHX1, PPP1R3B, MUC20, ITGA1, BDKRB2, RREB1, PEX14, PITPNM2, SNX5, ARID5B, CMBL, SEPTIN9, TMEM120B, TIMP3, BRD3, SLC9A2, SORBS3, COL4A1, PTPRJ, POLR1A, SPNS3, GLIS1, TBX3, OSBPL3, ZEB1, ZNF462, RASD1, ANXA11, CHLSN, DUSP16, SKIDA1, GNG7, THSD7A, LMNA, PLEKHB2, SAP25, ZBTB4, MBOAT1, MED9, TBC1D14, SNX10, MYC, PDK2, THY1, FLNB, GADD45A, GPAT3, S100A6, METRNL, ZBTB16, MSI2, RNF186, GHR, VPS18, DCAF4, HS6ST1, FKBP5, AHNAK, UBXN10, BCAR1, PDLIM4, RABIF, NKAIN1, TMEM51, SOWAHA, PHF11, KAZN, DOCK8, WNT5B, BAIAP2L1, CD24, ARHGAP28, ACOT1, TTI2, SLC47A2, TRIM2, HSPA12A, STK24, HSPA1A, RAB20, TWF2, SHISA3, PIGU, TAGLN2, HOXD9, AGPAT3, CARD10, CXXC5, ABCC5, SERGEF, PTGER3, SPNS2, LRATD1
